Paper: PMC11696126
Gene lists read by software from the paper's tables and supplementary files (Rummagene). Names were converted to human gene symbols, whatever the organism studied; row order is not kept.

Column: 41467_2024_55553_MOESM1_ESM.pdf-1-Protein
Genes (5): SNAPC4, SNAPC2, SNAPC3, SNAPC1, SNAPC5
